Gene lists read by software from the paper's tables and supplementary files (Rummagene). Names were converted to human gene symbols, whatever the organism studied; row order is not kept.

Genes (12): SDC1 POU2AF1 DERL3 TNFRSF13B CD79A PRDM1 MZB1 JCHAIN CD38 FCRL5 TNFRSF17 CD27
Column: mmc4.csv--Unnamed_0
Caption: levels were higher in SSc-ILD lungs than in control lung (Figure 7B; Figure S7A, **Data S3**)  Data S3. DEG in scRNAseq, related to Figure 7

Paper: PMC10585397
